Paper: PMC4004165
Gene lists read by software from the paper's tables and supplementary files (Rummagene). Names were converted to human gene symbols, whatever the organism studied; row order is not kept.

Column: 1752-0509-8-32.nxml--Upstream_regulatory_candidates_b
Caption: unique gene candidates was proposed to explain an increased abundance in these metabolites (Table **6**)  Upstream candidates of a list of metabolites participating in glycolysis aOfficial symbolTPIPCGCKG6PCGPIAKR1B1SDSGBAGNPDA1AK1CATSLC2A2SLC2A4HSPA5GRIN1WSF1BCL2MAPK8MAP3K7DDIT3XBP1
Genes (20): AK1, AKR1B1, BCL2, CAT, DDIT3, G6PC1, GBA1, GCK, GNPDA1, GPI, GRIN1, HSPA5, MAP3K7, MAPK8, PC, SDS, SLC2A2, SLC2A4, TPI1, XBP1
